Paper: PMC11905097
Source: Rummagene, which extracts columns of genes from supplementary tables. Genes are given as human symbols even where the study used another organism, and not in the table's order.

Column: ADVS-12-2410110-s001.xlsx-Table_4-Supplementary_Table_S4_Xenium_Human_Brain_Gene_Expression_Panel; ADVS-12-2410110-s001.xlsx-Table_5-Supplementary_Table_S5_Moran_s_I_Global_Statistic_for_Xenium_Human_Brain_Panel_Genes; ADVS-12-2410110-s001.xlsx-Table_5-Unnamed_12; ADVS-12-2410110-s001.xlsx-Table_5-Unnamed_23
Genes (266): CTNNA3, PSEN1, CRYM, SERPINA3, SPON1, CD14, P2RY13, LY86, RORB, MCTP2, NCOR2, ATP2C2, TGFB2, RXFP1, PVALB, NRP1, CD48, PCNA, SEMA5A, PDGFRA, TGFB1, HLA-DQA1, CDH4, ADRA1A, MOBP, IL7R, HTR2C, SLIT3, TSHZ2, IGFBP5, CTSH, VCAN, GPR34, NTNG2, UGT8, NDST4, TRPC5, CD2, CNDP1, TRIL, CNTNAP3B, ST18, FCGR3A, NCSTN, IDH1, IDO1, CCNA1, FCGR1A, RASGRP1, SOX9, ABCC9, RNASET2, OTOGL, CX3CR1, CAPG, PAX6, NXPH2, VIP, THEMIS, CD86, ANKRD18A, GAD1, ANXA1, RIT2, SYNPR, CD163, SFRP2, CD3G, HTR2A, SST, TMEM132C, PDGFD, CD68, MYO5B, SPHKAP, FSTL4, PLD5, KLF4, HS3ST2, ARHGAP24, CENPF, HLA-DMB, ROS1, EFHD1, TP53, HS3ST4, ELOVL2, SLC26A4, ERBB3, ADAMTS12, CAPN3, CDH1, PECAM1, EYA4, MEPE, KLF2, ANGPT1, MAG, CORO1A, OPALIN, ITGA8, MOG, ERMN, LHX6, CD36, NKG7, TRPC6, CCL5, SOX10, APOE, NR2F2, NWD2, GPR183, POU6F2, SNTB2, PCSK6, RELN, SOX2, CEMIP, PHLDB2, APP, CUX2, ITGB2, BRINP3, SDK1, PTCHD4, RYR3, LRRK2, FBLN1, FASLG, CDK1, CLDN11, SPI1, EGFR, NPFFR2, KLK6, MYO16, IGFBP4, TREM2, DCN, TTYH1, THSD7B, ADAMTS16, VWC2L, ADAMTS3, IDH2, GPNMB, SORCS1, CTSS, SOX4, ZDHHC23, CAV1, SLC17A6, PLCE1, PSENEN, MYRF, TPH2, TOP2A, TENM1, KCNH5, LOX, WIF1, NPNT, CCL4, UNC5B, TAC1, IFITM3, CXCL14, CSPG4, NES, OLIG2, CRHBP, CHODL, TGFBI, MS4A6A, CDH12, FILIP1, CEMIP2, PTPRZ1, BCAN, S100A4, PCSK1, ZBBX, CCNB2, C1QL3, NPY1R, MKI67, NR4A2, LYPD6, FLT1, ITGAX, GZMA, MGST1, GAD2, P2RY12, CDH6, SNCG, PSEN2, PLCH1, MAL, TRHDE, ADRA1B, MEIS2, SAMD5, THSD4, SLC24A3, STXBP2, COL25A1, ITGAM, OLIG1, PROX1, FGFR2, CNTN2, FCER1G, LRRK1, CD52, SOX11, CD83, COL12A1, THBS1, DDR2, LYVE1, GJA1, GNLY, LYPD6B, TMIGD3, FGFR3, HILPDA, AIF1, HHATL, CYTIP, RGS10, IGFBP3, LAMA2, GAS2L3, PTPRC, ALK, NTNG1, KIT, RFTN1, RSPO2, SLC17A7, AQP4, DNER, LAMP5, RGS16, SULF1, B4GALNT1, ANK1, TACR1, KLRB1, ABTB3, STK32B, CD4, STAT3, NNAT, C1orf162, CXCR4, HES1, NOTCH1, ANO3, CCK, POSTN, TESPA1, RNF144B, CALCRL

Column: ADVS-12-2410110-s001.xlsx-Table_6-Supplementary_Table_S6_Gene_Sets_Defining_Non-malignant_and_Malignant_Cell_States
Genes (6): CSF1R, CD14, FCGR3A, AIF1, TYROBP, FCER1G

Column: ADVS-12-2410110-s001.xlsx-Table_6-Unnamed_3
Genes (6): MOG, MAG, MBP, CLDN11, PLP1, TF

Column: ADVS-12-2410110-s001.xlsx-Table_6-Unnamed_4
Genes (50): EPAS1, FTL, ASNS, DDIT3, RPL21, SLC2A1, NRN1, VIM, EGLN3, ERO1A, SLC2A3, NDRG1, PFKP, DNAJB9, P4HA1, AKAP12, NAMPT, ADM, CDKN1A, INSIG2, UFM1, GDF15, HSPA5, SQSTM1, BNIP3, LDHA, TRAM1, PPP1R15A, SLC6A6, SERTAD1, GOLT1B, HSPA9, CA9, MT1X, SLC39A14, GBE1, IGFBP3, PLOD2, ENO2, ANGPTL4, BNIP3L, WARS1, HILPDA, PGK1, XPOT, HERPUD1, ATF3, ANXA2, LGALS3, TRIB3

Column: ADVS-12-2410110-s001.xlsx-Table_6-Unnamed_5
Genes (50): NAMPT, C3, CD44, IGFBP7, C1R, NPC2, GFPT2, CHI3L1, MGP, SERPINE1, S100A16, TAGLN2, SERPINA3, ANXA1, EMP1, MT2A, CTSB, GSN, EFEMP1, PRDX6, TUBA1C, APOE, RCAN1, S100A10, CLIC4, SPP1, TIMP1, SOD2, FN1, SERPING1, VIM, TNFRSF1A, MGST1, MT1X, CLIC1, LGALS1, C1S, EMP3, GJA1, ANXA2, MT1E, WWTR1, NNMT, ACTN1, A2M, S100A11, PLP2, TCIM, LGALS3, IFITM3

Column: ADVS-12-2410110-s001.xlsx-Table_6-Unnamed_6
Genes (39): AGT, NDRG2, ATP1B2, TTYH1, MLC1, GFAP, FABP7, S100A16, RAMP1, BCAN, ANXA5, GPM6B, HEY1, MT3, PCDHGC3, ATP1A2, PLTP, AQP4, PLPP3, F3, SLC1A3, HEPN1, EDNRB, HOPX, SPARC, TMT1B, TSPAN7, PTPRZ1, GATM, RAB31, S100B, PMP2, PRCP, PMP22, CST3, SPARCL1, CLU, PON2, DBI

Column: ADVS-12-2410110-s001.xlsx-Table_6-Unnamed_7
Genes (49): NLGN3, PLP1, NKAIN4, PLLP, APOD, CADM2, EPB41L2, GPR17, PCDHGC3, NEU4, ALCAM, TNS3, CNTN1, VCAN, SCD5, TNR, OLIG1, FGF12, SIRT2, DBI, GPM6B, THY1, PACC1, RAB31, SCRG1, CA10, CNP, LHFPL3, FIBIN, GPR37L1, PTPRZ1, PLAAT1, PSAT1, BCAN, LMF1, PHYHIPL, RNF13, RTKN, PGRMC1, OMG, LIMA1, BCAS1, P2RX7, PMP2, TTYH1, SERINC5, PLPPR1, FABP5, FXYD6

Column: ADVS-12-2410110-s001.xlsx-Table_6-Unnamed_8
Genes (50): ELAVL4, SCG3, SERINC5, GRIK2, SOX11, ABAT, BEX1, ADGRG1, MARCKSL1, DCX, FXYD6, ELMO1, NXPH1, TUBB3, TNR, STMN1, SEZ6L, DLL3, HIP1, HES6, PCBP4, TSPAN13, BCAN, MLLT11, NEU4, CD24, CHD7, ETV1, TAGLN3, BTG2, JPT1, SHD, PTPRS, SOX4, OLIG1, MYT1, NPPA, AMOTL2, DBN1, GLCCI1, MAP2, LRRN1, DLL1, MEST, TUBA1A, PFN2, TCF12, LMF1, SEZ6, ASCL1

Column: ADVS-12-2410110-s001.xlsx-Table_6-Unnamed_9
Genes (45): DYNC1I1, CEP170, NSG1, SNAP25, CD24, DPYSL3, KIF5A, RBFOX2, JPT1, DPYSL5, BLCAP, GNG3, CD200, STMN1, UCHL1, TAGLN3, IGFBPL1, LBH, TUBB2A, NDRG4, PKIA, DDAH2, MAP1B, NSG2, DLX5, TCF4, SOX11, STMN4, NFIX, MLLT11, RND3, CRABP1, DCX, DBN1, NFIB, ENO2, PAK3, FNBP1L, ELAVL4, ATP1B1, TUBB3, SOX4, NREP, KIF5C, STMN2

Column: ADVS-12-2410110-s001.xlsx-Table_6-Unnamed_10
Genes (290): TPX2, RPA2, TMEM106C, SNRPD1, FAM111A, ATAD5, CENPU, NUCKS1, ASF1B, PTN, KIF23, TACC3, NRM, ARHGAP11B, KIF15, ANP32E, CMC2, MSH6, KIF4A, UBE2C, MAPRE1, CALM3, CCNE1, CDC25B, HMGB2, DBF4, KIF18A, UHRF1, CDCA8, CENPM, NUCB2, CCNB1, ZWILCH, ASPM, CDCA7, RPA3, MCM7, HELLS, BARD1, H2AX, MCM10, NMU, CDCA4, CKAP2, TUBA1C, TOP2A, SPC24, CARHSP1, SLC25A5, SHCBP1, SGO1, WDR76, CEP55, KIF20B, FEN1, PAQR4, MXD3, LMNB1, SACK1D, MKI67, GGH, CHEK1, CENPF, DTL, TMEM97, BORA, HMGB3, KIF20A, PBK, ECT2, CDC45, NCAPD2, SKA2, TUBB4B, PIF1, JPT1, APOBEC3B, ITGB3BP, TUBB, NASP, HJURP, FBLN1, DUT, DYNC2I2, HAUS1, ANLN, CKAP5, H2BC11, DEK, C12orf75, DDX39A, POLD3, UBE2T, CENPE, FADS1, GTSE1, CENPN, DNMT1, SPDL1, VRK1, HMMR, FOXM1, PRR11, GGCT, KNSTRN, KPNA2, TYMS, MAD2L1, CKS2, BCL2L12, DTYMK, H2AC20, NEK2, MCM4, RNASEH2A, SMC1A, BIRC5, RAD51C, H4C3, TROAP, CENPA, LIG1, TUBB6, CCT5, DHFR, CDK1, RECQL4, FANCD2, HINT1, MIS18A, MCM6, NUSAP1, SPC25, PTMA, DIAPH3, CDCA2, FAM111B, LMNB2, PTTG1, SLC43A3, ILF2, ACYP1, PHF19, HMGN2, PRKDC, MCM2, NAP1L1, TFDP1, DEPDC1B, TCF19, DONSON, CNIH4, FANCA, NCAPD3, PRIM1, CHAF1A, CALM2, RNF26, DEPDC1, SUN2, SLBP, GPSM2, IQGAP3, SKA3, KNL1, H1-4, OIP5, ZWINT, BRCA1, PARPBP, HSPD1, RANBP1, CENPH, TMPO, MCM5, ORC6, POC1A, KIF14, H2AZ1, HPRT1, HMG20B, SIVA1, SNRPB, H1-0, UNG, FANCI, ARL6IP6, HNRNPA1, RFC4, PCLAF, MMS22L, NCAPG, LSM4, MIS18BP1, E2F1, CCNE2, PSMC3IP, TTK, DNAJC9, MTHFD1, EZH2, SGO2, PSIP1, CCNB2, RAD51, USP1, AURKB, RFC2, MYBL2, MNS1, RAD21, NCAPG2, TIPE1, BUB1, MND1, BTG3, CKLF, TEX30, MSH2, ARHGAP11A, CENPK, SYT8, PTMS, MCM3, DSN1, SAPCD2, CCNA2, AURKA, C21orf58, SMC4, STMN1, PCNA, CENPW, HNRNPA2B1, CDC6, CDCA3, NUF2, H1-3, CDT1, PLK1, TUBA1B, TUBG1, CIP2A, KIFC1, TRIP13, PSRC1, ANP32B, SMC2, UBE2S, GMNN, KIF11, MZT1, RFC3, KIF22, FBXO5, CDCA5, RAD51AP1, TK1, CLSPN, ATAD2, NUDT1, HIRIP3, RNASEH2B, LSM5, CKS1B, RBL1, RRM1, CDKN3, DLGAP5, RAN, SPAG5, ARL6IP1, PIMREG, SNRNP25, NDC80, GINS2, CKAP2L, CCDC34, RRM2, KIF2C, BUB1B, CDC20, RFC5, HMGB1, H2AZ2, MELK, PKMYT1, RACGAP1, PRC1, RMI2

Column: ADVS-12-2410110-s001.xlsx-Table_6-Unnamed_11
Genes (215): DNAJB1, ID2, CYP1B1, TCF7, PLAUR, TGIF1, GOLGB1, FADS3, DUSP1, CCL20, EIF4A2, BRD2, FAM53C, SLC38A2, EDN1, CEBPB, TSC22D1, LDLR, ARID5B, PIM1, KLF4, GADD45G, PHLDA2, NCOA7, RAB11FIP1, TIPARP, BTG2, SEMA4A, CLK1, EMP1, LIF, BBC3, KLF6, KLF10, RASD1, ANKRD28, NFKBIA, SIK1, HNRNPU, ADAMTS1, KLF2, RALGDS, ABHD3, DNAJA4, ZFAND2A, VPS37B, TAF1D, ZNF430, FGFR3, FOSB, BHLHE40, PIM3, PMAIP1, RND1, IFRD1, HSPB1, EGR3, ANKRD37, DUSP14, EFNA1, CITED2, PLK3, EGR1, TACSTD2, NOP58, ERRFI1, MRNIP, LMNA, ATF3, PRPF40A, CDKN2AIP, ARL5B, GADD45A, ZFP36, SOCS3, FUS, PPP1R10, IER5, FOSL1, JUN, MXD1, HSPA6, YOD1, SOX9, KLF5, PTRHD1, C11orf96, EGR2, BAMBI, NEDD9, RSRP1, TENT5A, DAPP1, CXCL3, IER2, PDLIM3, HSPA5, PPP1R15A, SQSTM1, NR4A1, HSPA1A, LIMA1, CXCL2, KDM6B, TM4SF1, RRAD, JUNB, CCN1, ZFP36L2, RND3, MAFB, DNAJB4, MAFF, MIDN, NFKBID, FKBP4, METTL15, FRMD4B, HSPH1, PLK2, BAG3, ETS2, JAG1, B3GNT5, CCNL1, CCP110, CD55, YME1L1, NFKBIZ, MAP3K8, FOSL2, NSUN6, BTG1, SOCS1, DSC3, TRIB1, EHF, RAB3IP, ARC, DUSP10, GADD45B, IRX2, TCIM, ZC3H12A, TNFAIP2, UGDH, EREG, FOS, HSPA1B, ZFP36L1, CLDN4, RGS2, ZBTB43, PGM2L1, GEM, TNFAIP3, TFRC, HEXIM1, TSC22D3, DUSP2, EPHA2, DUSP5, IQCN, RDH10, GDF15, NPAS4, DNAJA1, AREG, SERTAD1, CA12, POLG2, CXCL8, CSRNP1, HBEGF, HSPA8, MCL1, NR4A2, HES1, NAMPT, MYLIP, SFN, REL, PDK4, CDKN1A, JUND, SLC20A1, MYADM, ID1, CXCL5, PRKCA, SOX4, HSP90AA1, PNRC1, BIRC3, NRARP, CLDN3, PHLDA1, ZNF165, TLE4, DEPP1, YBX3, PTGS2, MKNK2, MYC, FAM133B, ITPKC, OVOL1, ELF3, FHL2, IER3, CXCL1, CEBPD, UBC, RHOB, WEE1

Column: ADVS-12-2410110-s001.xlsx-Table_6-Unnamed_12
Genes (134): TNFSF13B, MX1, APOL3, NNMT, ZC3HAV1, HLA-DMA, CXCL10, RTP4, TYMP, OASL, OAS3, LGALS3BP, ICAM1, OAS2, HLA-DPA1, ACTN1, CMPK2, SQOR, TAP1, PARP14, HAPLN3, IFI44L, NT5C3A, PSMB8, IFI44, CFB, HERC6, APOL2, APOL6, STAT1, HLA-E, HLA-A, ISG20, FXYD5, GBP2, SPP1, IFITM2, LY6E, HLA-DQB1, PSMB9, VCAM1, ISG15, IRF7, PDZK1IP1, SAMD9L, HLA-DPB1, EPSTI1, KLHDC7B, GBP4, PARP9, IFIT3, HLA-B, TAPBP, IFITM3, CX3CL1, TNFSF10, ZNFX1, XAF1, GBP1, SOD2, HLA-DRB1, SP110, GBP3, HERC5, C1R, GLUL, IRF1, CXCL11, CFH, RNF213, IFIT2, UBD, DDX60L, MX2, RSAD2, BST2, HLA-F, PLSCR1, LGALS9, IFIT1, USP18, CXCL9, IFIH1, OAS1, GBP5, SHFL, SP100, SAMD9, LAP3, IDO1, CCL27, TRIM22, SERPING1, CD74, PSME1, WARS1, HSPB8, PLAAT4, IFI35, DDX60, HELZ2, HLA-DRB5, UBE2L6, MSRB1, SAMHD1, IL32, RIGI, SAA1, HLA-DRA, B2M, MDK, HLA-DMB, APOL1, NUB1, TGM2, SLFN5, HLA-DQA1, HLA-C, IFI27, EIF2AK2, SERPINH1, HLA-DQA2, IFITM1, C1S, IFI16, C3, CCL5, CCL2, PSME2, PSMB10, LAMP3, IFI6, ETV7, DYNLT1

Column: ADVS-12-2410110-s001.xlsx-Table_6-Unnamed_13
Genes (45): SLC2A3, DDIT4, ALDOA, BNIP3L, COXFA4L2, PDK1, SLC6A8, PLOD2, SNCG, VEGFA, EGLN3, CA9, EPAS1, PFKP, NRN1, DHRS3, HK2, SPAG4, ARLN, SLC16A1, POFUT4, CASP14, ERO1A, PLIN2, IGFBP3, BLNK, ANGPTL4, P4HA1, ENO2, AHNAK, BNIP3, PFKFB3, PGF, NDRG1, MGP, SLC2A1, SLC16A3, RGCC, TMEM91, LDHA, HILPDA, PGK1, ADM, FAM162A, PTHLH

Column: ADVS-12-2410110-s001.xlsx-Table_6-Unnamed_14
Genes (24): TIMM8B, COPS9, RBX1, NDUFS6, ATP5MK, SCAND1, NME1, SELENOW, NDUFA12, UXT, POLR2I, TXNDC17, NDUFA1, ATP5PD, UQCR10, PET100, ATOX1, NDUFA3, ROMO1, NDUFB3, SLIRP, ATP5MJ, COX14, POLR2L

Column: ADVS-12-2410110-s001.xlsx-Table_6-Unnamed_15
Genes (9): FKBP5, MT1F, TPST1, HEY1, PMP2, MT1G, MT1M, HTRA1, MT1H

Column: ADVS-12-2410110-s001.xlsx-Table_6-Unnamed_16
Genes (18): COL6A1, CPE, NPC2, COL5A2, SDC2, COL1A1, GJA1, AQP1, BGN, NRP2, CALD1, CCDC80, COL1A2, COL6A3, GNG11, FN1, COL3A1, SPARC

Column: ADVS-12-2410110-s001.xlsx-Table_6-Unnamed_17
Genes (143): ITGB6, CD99, ANXA2, TPM1, ODC1, GPI, CLIC1, EMP3, CTSB, FLNA, MT1E, S100A2, TNFRSF21, PDPN, PLP2, SMS, FSTL3, CDKN2A, OCIAD2, ENO1, CAVIN3, PLEK2, S100A16, ANXA3, MIF, SERPINE1, CDA, PDLIM7, IGFBP6, HMGA1, RBP1, SH3BGRL3, TPM4, RHOC, TAGLN, THBS1, CD151, CFL1, KRT8, SLC38A5, EIF4EBP1, INHBA, GJB6, MYL6, MGST1, KRT18, CAVIN1, CSTB, GPX1, PKM, PLAAT3, CRIP1, MMP1, YBX1, FLNB, TIMP1, G6PD, WDR1, MYL12B, TNC, CD59, MT2A, F3, S100A10, LGALS3, PFN2, PGAM1, LAMC2, CAPN2, LAMA3, GLO1, ITGB1, PDLIM4, IGFBP7, S100A13, TNFRSF12A, PLAU, CHI3L1, ACTG1, ANXA5, KLK6, FTL, KYNU, ARL4C, STEAP4, CD9, ITGA6, S100A6, ITM2B, TSHZ2, AKR1C1, C19orf33, TIMP3, CD44, KRT17, PODXL, LAMB3, SLC25A6, TNFRSF6B, KRT19, LGALS1, TMSB4X, STOM, ECM1, PMEPA1, AKAP12, MYO1B, TXN, SERINC2, KRT7, ITGB8, CD24, BPGM, UACA, TPM2, IGFBP2, PFN1, SERPINE2, CCN2, ADIRF, COTL1, ZBED2, TMSB10, RHOD, MYH9, ANXA1, SPINK6, TAGLN2, BCAM, TRIM29, DKK1, PRSS23, ACTB, G0S2, S100A11, MMP3, CD68, VIM, GAPDH, ARPC1B, EIF5A, SULT1E1, TGFBI

Column: ADVS-12-2410110-s001.xlsx-Table_6-Unnamed_18
Genes (16): RARRES2, FXYD3, EMP2, SCEL, CAV2, TNNC1, AGER, CST6, CYP4B1, TRAM1, MYL9, MYL12A, CAPN8, CLIC5, CAV1, LMO7

Column: ADVS-12-2410110-s001.xlsx-Table_6-Unnamed_19
Genes (33): CXCL14, FTH1, DST, ASS1, KRT15, GPNMB, DCN, TPT1, THBS2, ASPN, SFRP1, UQCRH, ZFAND5, JMJD1C, ATP1B3, COL17A1, VCAN, NAV2, SLITRK6, HOPX, UBA52, KRT14, FBXO32, VTCN1, ALDH3A1, COL18A1, GABRP, TXNIP, TP53AIP1, ITGB4, KRT5, NDRG2, PDLIM1

Column: ADVS-12-2410110-s001.xlsx-Table_6-Unnamed_20
Genes (64): SBSN, CA2, SLPI, KRT2, GJB2, S100A9, LGALS7B, IGFL1, LY6D, KRTDAP, S100A7, AKR1B10, CD14, S100A8, NECTIN4, SPRR2A, KLK10, LYPD3, GRHL3, ZNF750, KRT6B, KRT10, P2RY2, KRT16, CRABP2, DSC1, SPRR1B, DEFB1, TMEM45A, SULT2B1, SERPINB13, SERPINB3, RHOV, CALML5, MALL, KLC3, CALML3, TMPRSS4, GPR15LG, TUBB2A, THBD, SAA2, AQP3, SPINK5, FABP5, PLA2G4E, KLK11, KRT6A, PRSS3, KRT6C, SERPINB4, DSC2, RAB25, DSG1, DMKN, PKP1, S100A14, CLDN7, SPRR2D, FGFBP1, IVL, DSP, KRT1, CDH1

Column: ADVS-12-2410110-s001.xlsx-Table_6-Unnamed_21
Genes (70): CEACAM6, REG4, PIGR, PPP1R1B, PGC, CLDN10, SFTPD, CST2, CYP3A5, TFF3, MUC5AC, REG1A, TCN1, MUC16, S100A4, LYZ, AGR2, ELAPOR1, IGFBP5, TMEM176B, CREB3L1, GPX2, CTSS, TFF1, LGALS4, COXFA4L3, TFF2, CD47, TM4SF4, TSPAN8, LTF, SCD, NAPSA, SERPINB1, LCN2, SPINT2, MMP7, MAL2, NQO1, CLU, KRT23, CLDN18, SCGB1D2, CEACAM5, DHRS9, PLA2G2A, ONECUT2, DMBT1, MUC1, SERPINA1, IL1R2, SPINK1, CST4, PTGES, FMOD, RNASE1, SQLE, PHGR1, PLAT, PLAC8, S100P, CP, WFDC2, AQP5, BCAT1, MIA, OLFM4, PSCA, TMEM176A, MUC5B

Column: ADVS-12-2410110-s001.xlsx-Table_6-Unnamed_22
Genes (38): CIMIP1, CCDC170, CCDC146, ROPN1L, CFAP276, SPMIP6, MORN2, MS4A8, CAPSL, FAM229B, TPPP3, LRRC23, DYNLL1, CTXN1, SPATA18, CSPP1, FOXJ1, CIMAP3, CAPS, RSPH1, ARMC3, PIERCE1, DNAH12, UBXN10, EFHC1, AGR3, CALM1, CETN2, CFAP43, LRRIQ1, DNALI1, PSENEN, CFAP157, CFAP90, PPIL6, CFAP144, CFAP126, DNAAF1

Column: ADVS-12-2410110-s001.xlsx-Table_8-Supplementary_Table_S8_TaqMan_Gene_Expression_Assay_Primers
Genes (7): TERT, TP53, NANOG, GAPDH, NF1, PTEN, SOX2
